Paper: PMC10854442
Gene lists read by software from the paper's tables and supplementary files (Rummagene). Names were converted to human gene symbols, whatever the organism studied; row order is not kept.

Column: CAM4-13-e6984-s001.docx-1-Target_molecule
Genes (8): CD19, PTPRC, CD8A, CD33, PIEZO1, FCGR1A, CD4, CD14
